Paper: PMC4109634
Gene lists read by software from the paper's tables and supplementary files (Rummagene). Names were converted to human gene symbols, whatever the organism studied; row order is not kept.

Column: ce-9-081.nxml--Molecular_target
Caption: change results in a broader spectrum of kinase inhibition and a higher inhibition potential (**Table 1**)  Biochemical activity of regorafenib and sorafenib: target inhibitionc-RAFBRAFBRAFV600EVEGFR-1VEGFR-2VEGFR-3TIE-2PDGFR-βFGFR-1C-KitRETFlt-3
Genes (7): BRAF, FGFR1, FLT1, FLT4, KIT, RET, TEK
